Paper: PMC7663707
Gene lists read by software from the paper's tables and supplementary files (Rummagene). Names were converted to human gene symbols, whatever the organism studied; row order is not kept.

Column: ijms-21-08240.nxml--Target
Caption: antibodies that have been recently approved or those that are subject to clinical trials (**Table 1**)  Anti-GPCR antibodies approved by the US FDA or subject to clinical trialCGRP receptorCCR4FZD7CCR5CCR2CXCR4C5aR1GLP1RGCGRCNR1
Genes (8): CCR2, CCR4, CCR5, CNR1, CXCR4, FZD7, GCGR, GLP1R
